Source: Rummagene, which extracts columns of genes from supplementary tables. Genes are given as human symbols even where the study used another organism, and not in the table's order.

Genes (24): BST2 CANX CLTC CSNK2A1 EEF1A1 HSPD1 IFIT2 IFITM3 ISG15 LDLR MX1 NEDD4 OAS1 PPIA RNGTT SSB STAT1 TLR3 TLR4 TLR7 TLR8 TSG101 TUBB UBA52
Column: v1.xml-Table_2-Uniprot_gene_Name

Paper: PMC3865924
